Source: Rummagene, which extracts columns of genes from supplementary tables. Genes are given as human symbols even where the study used another organism, and not in the table's order.

Genes (381): FAM50A PQBP1 WNK3 ALG13 STARD8 IL1RAPL1 HMGN5 PABPC5 PHKA2 PAK3 GAB3 TFE3 TXLNG TCEANC PRRG1 FAM3A ATP6AP1 XK ZCCHC12 NAP1L3 HMGB3 LAS1L KRABD4 PRDX4 NEXMIF SLC9A7 KCND1 BCAP31 ARHGEF9 MOSPD1 FGF13 RPS6KA3 PJA1 TBC1D25 EMD FTSJ1 SYN1 ARMCX5 CITED1 DNAAF6 SSR4 GNL3L COL4A6 PBDC1 SMS INTS6L LAGE3 KLHL13 GYG2 DCAF12L2 NHS MTMR8 ACOT9 FGD1 PUDP AMER1 SLC7A3 NALF2 OGT SLITRK2 RBMX TRMT2B MAOA CENPI RAB33A CSTF2 ARMCX6 VMA21 MAGED2 WDR44 MAGEH1 TSPAN7 PNMA3 FUNDC1 PCDH19 G6PD PLS3 MAGEE1 GPRASP3 XIAP ARMCX3 ARMCX5-GPRASP2 HNRNPH2 AR ZBTB33 PRPS2 DDX3X BEX4 IL1RAPL2 TRO PIM2 MAP7D3 RBBP7 BCOR TSPAN6 PNCK EFNB1 NDUFA1 TMSB15B GPR101 PHF6 SYP SLC10A3 SYAP1 NHSL2 CETN2 ELK1 ZCCHC18 MAGT1 TCEAL9 SRPX GLRA2 TAF9B TRAPPC2 IRAK1 CUL4B RADX RPGR MORC4 ERCC6L PGK1 POU3F4 MSN UBQLN2 PDZD11 HTATSF1 ARMCX1 PHKA1 SLC16A2 YIPF6 PGRMC1 VCF2 IQSEC2 NXT2 SMIM10 STAG2 MECP2 APEX2 WDR13 ZFX STS NDUFB11 DGKK ZC4H2 RNF113A RPL39 ARAF TCEAL8 FHL1 HDAC8 GABRE CLCN5 UTP14A RPL36A-HNRNPH2 HS6ST2 MORF4L2 TCEAL1 RPS6KA6 HCCS C1GALT1C1 RTL8A KIF4A DACH2 ZNF711 SH3KBP1 ZNF449 LDOC1 ZRSR2 PABIR3 FUNDC2 GEMIN8 SOWAHD EOLA2 TMEM185A RBM3 IRS4 SPIN4 RAB9B RIBC1 RAB9A MTMR1 PRAF2 RAP2C ANOS1 DOCK11 HDX NAA10 KDM5C TAF1 PHF8 KDM6A PDK3 UBL4A MTM1 WWC3 DLG3 SPIN3 ARMCX4 ZMYM3 DKC1 LAMP2 TSC22D3 FAM199X BTK RLIM NR0B1 HDAC6 TIMM8A UXT ZNF182 JADE3 GDI1 PRKX NKAP RP2 MED12 ABCB7 GRIPAP1 KLF8 MBTPS2 MAP3K15 HTR2C PABIR2 NAP1L2 THOC2 PCYT1B SPIN2B AIFM1 ZDHHC15 MMGT1 APLN CXorf58 PSMD10 CDKL5 ARMCX2 ZNF81 XKRX GRIA3 APOOL EDA TSR2 MBNL3 GPC4 GPRASP1 SLC25A53 FLNA SHROOM4 L1CAM MSL3 RRAGB RBM10 NSDHL TIMM17B ZNF674 LANCL3 STK26 PRRG3 SLITRK4 RTL5 FAM120C PIGA UBE2A OPHN1 UPF3B SCML1 PLP2 RPS4X IGBP1 PCSK1N RAI2 GPM6B FANCB STEEP1 TBX22 POLA1 PPP1R3F HPRT1 MCTS1 ZIC3 MXRA5 SYTL4 RBM41 AFF2 FMR1 GABRA3 CNKSR2 SNX12 OFD1 SOX3 CDK16 RBMX2 PCDH11X SLC25A14 SPACA5 UPRT IDS HAUS7 CHST7 ATP6AP2 ZNF275 ZNF630 ZXDB EIF2S3 CASK AMMECR1 DUSP9 DNASE1L1 ZNF280C ATP7A SMC1A MAGIX ARHGEF6 UBA1 PORCN NKRF MPP1 TAB3 TMEM164 EOLA1 USP9X IGSF1 DYNLT3 SLC35A2 CXorf38 CA5B WDR45 CTPS2 APOO NONO NUP62CL GPKOW RTL8C USP51 ATRX MAMLD1 TMEM255A IKBKG PNPLA4 LONRF3 EBP DMD CCDC160 MID2 RNF128 NUDT10 AP1S2 SLC9A6 SMARCA1 PLXNA3 MID1IP1 SUV39H1 EIF1AX HSD17B10 SHROOM2 SLC25A43 RPL10 HUWE1 ATG4A NLGN4X FAM156A ZMAT1 RPL36A ARHGAP6 CCDC22 BRWD3 GPC3 TBL1X ZDHHC9 PIR GPRASP2 SCML2 OTUD5 ACSL4 ARSD ZNF41 IL13RA1 GABRQ MOSPD2 EFHC2 ENOX2 TSPYL2
Column: supp_ddu564_ddu564supp_table5.xlsx-Sup_Tab_5-Unnamed_1
Caption: Supplementary Data

Genes (311): CFP GNL3L GATA1 HDAC6 PPP1R3F ZNF81 STEEP1 VCF2 ZNF674 VMA21 PIM2 ZNF630 GDI1 UBL4A CXCR3 NDUFB11 STK26 CCNQ ZNF41 SNX12 SLC35A2 RAB39B DYNLT3 LANCL3 LAMP2 BRWD3 KCNE5 PHKA2 PDK3 KRABD4 CLDN2 TIMM8A APEX2 RBMX2 KIF4A ZXDB MTMR1 GABRE GSPT2 OTUD5 MED12 CITED1 PGK1 HUWE1 APLN RTL8C SMARCA1 ATRX MID1IP1 MTMR8 ZNF449 PHF8 CENPI FTSJ1 CHIC1 FUNDC2 ACSL4 IDH3G XIAP CETN2 NXT2 GPRASP3 ZDHHC15 RGN PABIR3 GK ELF4 SLC16A2 WDR45 ATP11C TIMM17B PLP2 ATP6AP2 SLC9A7 HDX SPIN2B SSR4 SUV39H1 DUSP9 NEXMIF DLG3 PRPS2 PSMD10 NDUFA1 PCSK1N SATL1 DRP2 TFE3 MAGT1 STARD8 EMD FAM50A MECP2 ABCB7 PLP1 DGKK SMIM10 P2RY4 TMEM185A UXT GCNA ARHGAP36 MPP1 SASH3 SAT1 MCTS1 ARL13A RPL10 TSR2 SCML1 PHF6 RP2 CHST7 MOSPD2 FLNA LAGE3 HCCS G6PD RAB41 APOOL SLC25A53 AKAP4 SLC10A3 DMD RAB9B WNK3 RLIM DIPK2B PRICKLE3 ATG4A MAGED1 CCDC22 HDAC8 AGTR2 RAP2C NONO ATP6AP1 EFNB1 PRAF2 ZNF182 MAP7D3 TBC1D8B RAI2 ARMCX2 TMEM47 TAF9B NUDT11 SRPK3 FAM199X GPRASP2 TCEAL2 RPL39 YIPF6 NKAP TCEAL8 APOO ARHGEF6 IGBP1 GPKOW ZC4H2 AIFM1 CHRDL1 WDR13 FAM120C DKC1 PGRMC1 OGT LDOC1 NKRF BCLAF3 IDS GLA BGN RADX GRIPAP1 RNF113A FOXP3 FAAH2 TCEAL1 NRK LAS1L UBQLN2 PRDX4 ARR3 ITGB1BP2 ELK1 ZMYM3 RAB33A HSD17B10 OPHN1 SMS KLHL15 TBC1D25 HPRT1 MAGIX TCEAL4 MBTPS2 SMPX TRMT2B AMMECR1 RBM10 HMGB3 BEX2 PHKA1 USP51 HTATSF1 STAG2 INTS6L ARMCX1 PDHA1 NUDT10 DNASE1L1 PRRG1 TREX2 TIMP1 ZDHHC9 PJA1 BEX1 MOSPD1 UBE2A TMEM35A MAGEH1 TSPAN6 NSDHL PNMA5 SLC38A5 SPIN3 TCEAL7 FAM133A POLA1 RTL9 EDA FMR1 TAF1 ASB12 SEPTIN6 BTK VBP1 BEX3 EOLA1 GPC3 RPL36A C1GALT1C1 ARAF ZXDA SYTL5 KCND1 KLHL13 IRAK1 CCDC120 MBNL3 AWAT1 SPIN2A EGFL6 ALAS2 BCORL1 VEGFD HAUS7 FAM3A LRCH2 PWWP3B WDR44 TSPYL2 RIPPLY1 PDZD11 EBP MAOB MTM1 MAGED2 RRAGB PRPS1 CD99L2 OTC CXorf66 PAK3 CSTF2 CAPN6 CYBB NAP1L2 SLC9A6 TRO LPAR4 TMLHE DCX THOC2 PBDC1 RBM3 TMEM164 RPGR CYSLTR1 TMSB15A BCOR MMGT1 BCAP31 NLGN3 CASK SLITRK2 HNRNPH2 KLF8 TAB3 RTL8A MSN OCRL ZNF75D ARMCX6 RBMX ARMCX5 WWC3 BEX4 ZNF275 ACOT9
Column: supp_ddu564_ddu564supp_table10.xlsx-Sup_Tab_10-Unnamed_0
Caption: Supplementary Data

Genes (21): ZFX DDX3X PNPLA4 PNMA3 ZRSR2 VGLL1 ACE2 FUNDC1 EIF1AX STS SHROOM2 UBA1 CXorf38 ADGRG4 PUDP FAM9C HS6ST2 CA5B RPS4X TAF7L SYAP1
Column: supp_ddu564_ddu564supp_table10.xlsx-Sup_Tab_10-Unnamed_1
Caption: Supplementary Data

Paper: PMC4381753
